Paper: PMC11226915
Gene lists read by software from the paper's tables and supplementary files (Rummagene). Names were converted to human gene symbols, whatever the organism studied; row order is not kept.

Column: main.nxml-Table_2-Gene_Symbol
Genes (7): ACADVL, ALPI, AMY2A, AMY2B, LGALS3BP, PIP, PTGS1

Column: mmc2.xlsx-Proteins_Human_DB-Unnamed_2; mmc2.xlsx-GLM_-_Protein_vs_CKD_Age-Unnamed_2
Genes (622): A2M, A2ML1, ABCB11, ABCB4, ABHD4, ACACA, ACADM, ACADVL, ACE, ACE2, ACOX3, ACTB, ACTC1, ACTG2, ACTN1, ACTN3, ACTN4, ACTR3C, ACY1, ADA, ADAMDEC1, ADGRV1, ADH1C, ADK, AFAP1L1, AGA, AHCY, AHNAK, AKR1B10, ALB, ALDH3A1, ALDH6A1, ALDH8A1, ALDOC, ALOX12B, ALPI, ALPL, AMMECR1L, AMPD3, AMY1B, AMY2A, AMY2B, ANKRD34B, ANKS3, ANPEP, ANXA1, ANXA2, ANXA4, ANXA5, AOX1, AP1G1, APC, APCS, APEH, APOL6, APRT, AQR, ARF5, ARFGAP2, ARG1, ARHGAP25, ARPC2, ARPC4, ARSA, ASAH2, ASAH2B, ASAP2, ASIC2, ASPRV1, ASXL1, ATIC, ATM, ATP2A1, ATP5F1A, ATRN, AVIL, AZGP1, AZU1, BAG4, BAIAP2L1, BAZ2A, BCAP31, BDH1, BDP1, BIRC6, BKGD, BLMH, BLTP2, BST1, BZW2, C3, CA1, CA2, CA4, CALML3, CALML5, CAP1, CARD18, CASK, CASP14, CAT, CBLIF, CBR1, CC2D2A, CCDC18, CCDC33, CCDC40, CCDC47, CCDC86, CCDC88B, CCDC92, CCNB2, CCT3, CCT5, CD9, CDA, CDH1, CDH17, CDHR2, CDHR5, CEACAM1, CEACAM5, CEACAM6, CEACAM7, CEACAM8, CELA2A, CELA2B, CELA3A, CELA3B, CELSR3, CEP135, CEP44, CFAP46, CFAP54, CFAP69, CHSY1, CKB, CKMT1B, CKMT2, CLCA1, CLCA4, CLPS, CMYA5, COL4A1, COL4A2, CP, CPA1, CPA2, CPB1, CPNE3, CPO, CPQ, CRABP2, CSTA, CSTB, CTBS, CTRB1, CTRB2, CTRC, CTSB, CTSD, CTSS, CUZD1, DCD, DDC, DDX39A, DEFA1B, DEFA5, DHRS11, DHX57, DLD, DMBT1, DMXL2, DNAH8, DNASE1, DNASE2, DNPEP, DOCK11, DOT1L, DPEP1, DPF1, DPP4, DSC1, DSG1, DSP, DUSP21, EEF1D, EEF1G, EEF2, ELOB, ENO1, ENPEP, ENPP3, ENPP4, ENPP7, EPPIN, EPPK1, ERLIN2, ERMP1, EVPL, EXOC5, FABP1, FABP3, FABP5, FAHD1, FAM135B, FBN1, FCGBP, FCHSD1, FEM1B, FGD2, FHAD1, FHDC1, FLG, FLG2, FLNB, FLNC, FOLH1, FOXO4, FRRS1, FSCN1, FSIP2, FTH1, FTL, FUCA1, GAA, GALE, GALNTL5, GAPDH, GAPDHS, GDI2, GGCT, GGH, GJD2, GM2A, GNS, GOLGB1, GOT2, GP2, GPI, GPR35, GPRC5A, GRIN2D, GRK6, GSDMA, GSR, GSS, GTF2IRD2, GUSB, H2BC12, H2BK1, H3-5, H4C16, HAL, HBA2, HBB, HELZ2, HERC5, HGF, HLA-DPA1, HLA-DRA, HLA-DRB1, HLA-DRB3, HLA-DRB5, HMGCS2, HP, HPX, HRNR, HSD17B4, HSP90AB1, HSP90B1, HSPA1A, HSPA8, HSPA9, HSPB1, HTT, IARS1, ICA1, IDE, IGL, IGLL5, IL6ST, INF2, IQGAP1, IRS2, ITLN1, ITLN2, IVL, JCHAIN, JUP, KAT8, KATNIP, KCNH3, KCNK16, KCTD8, KIF1B, KLK1, KLK11, KPLCE, KPRP, KRT1, KRT10, KRT12, KRT13, KRT14, KRT15, KRT16, KRT17, KRT19, KRT2, KRT23, KRT24, KRT4, KRT5, KRT6A, KRT6B, KRT6C, KRT7, KRT72, KRT74, KRT76, KRT77, KRT78, KRT8, KRT80, KRT9, KSR1, KTN1, LAMP1, LAMP2, LAP3, LCN2, LCT, LDHA, LGALS3, LGALS3BP, LGALS4, LGALS7B, LMNA, LMX1A, LOC102724971, LRG1, LRIG1, LRRIQ3, LTF, LXN, LYPD8, LYZ, MACF1, MAP1LC3A, MATR3, MDH1, MDH2, MED12, MEP1A, MEP1B, MGAM, MGAM2, MME, MPO, MPP3, MSN, MT-CO2, MTMR6, MUC12, MUC13, MUC2, MUC4, MUC5AC, MUC5B, MUC6, MUC7, MVB12B, MYBPC1, MYBPC2, MYH10, MYH13, MYH3, MYH8, MYH9, MYO10, MYO1H, MYO5C, MYOM1, MYOM3, MYPN, NAALADL1, NADK2, NAGLU, NAMPT, NBPF1, NBPF12, NCF4, NCOR1, NCSTN, NDST2, NECAB2, NEK7, NFKB1, NFKBIZ, NHLRC3, NLRP5, NOS3, NPEPL1, NPEPPS, NPM1, NSF, NT5E, NUDT5, NWD1, OBSCN, OGDHL, OLFM4, OPA1, OR10A4, ORM1, OTOG, OTUD6A, P4HB, PABPC3, PALB2, PBDC1, PCBP1, PCBP2, PCDH15, PDSS1, PEDS1, PEPD, PGK1, PGLYRP1, PHF20, PIAS3, PIGR, PIP, PITPNB, PKM, PKP1, PLA2G15, PLA2G1B, PLAA, PLB1, PLEC, PLEKHA6, PLEKHG6, PNLIP, PNP, POF1B, PPARA, PPFIA2, PPIA, PPIB, PPL, PPP1CC, PPP1R7, PRDX1, PRDX2, PRDX6, PRIM2, PRMT7, PRSS1, PRSS2, PRSS3, PRTN3, PSMA3, PSMA4, PSMA6, PSMA7, PSMB1, PSMB2, PSMB3, PSMB4, PSMC6, PSMD1, PSMD2, PTER, PTGR1, PTGR2, PTGS1, PTPN2, QPRT, QSOX1, RAB10, RAB35, RAB7A, RASGRF2, RDH10, REG1A, REG3A, RENBP, RETN, RFT1, RGPD1, RGS11, RNASE2, RNASET2, RNF220, RPL11, RPL12, RPL13, RPL22, RPL6, RPL7, RPL8, RPLP0, RPN2, RPS16, RPS18, RPS25, RPS3, RPSA, RTL1, RTL9, S100A11, S100A14, S100A2, S100A7, S100A8, S100A9, SDCBP2, SDR16C5, SELENBP1, SEMA4G, SEPTIN9, SERPINA1, SERPINA3, SERPINB1, SERPINB10, SERPINB12, SERPINB3, SERPINB4, SERPINB5, SERPINB6, SERPINB8, SERPINB9, SERPINC1, SFXN4, SGSH, SH3GL1, SHPRH, SI, SIAE, SLC12A2, SLC26A2, SLC26A3, SLC3A1, SLC4A11, SMAP1, SMC6, SMPDL3A, SMPDL3B, SOCS6, SOD1, SOD2, SPAM1, SPG7, SRGAP3, STARD9, STAT3, SUPT16H, SYNE1, SYNE2, TCAF1, TCP11L2, TDRD15, TECPR2, TF, TFF3, TGM1, TGM3, TK2, TKT, TLR3, TMEM198, TMEM33, TMEM45B, TMPRSS15, TMPRSS2, TNNC2, TOGARAM1, TOMT, TPI1, TPM1, TPM4, TPPP2, TRAK1, TRAP1, TREH, TREX2, TRIM16, TRIM27, TRIM29, TRIP11, TRMT10C, TSPAN1, TSPAN8, TTLL2, TTN, TTR, TUBA1C, TUBA4A, TUBB4A, TXN, TYMP, U2SURP, UBA1, ULK1, UPF3B, USP34, USP9Y, VCP, VIM, VIPAS39, VNN1, WEE2, XDH, XPNPEP2, YWHAE, ZG16, ZNF559, ZNF605, ZNF766, ZPBP
